Source: Rummagene, which extracts columns of genes from supplementary tables. Genes are given as human symbols even where the study used another organism, and not in the table's order.

Genes (44): NGF, PHOX2B, GABRA6, AVPR1A, PCLO, ADORA2A, BDNF, DBH, KIF18A, SLC27A6, CRH, ADCY7, GRIK3, NPY, MAOA, NUCKS1, CRHR1, OXTR, NFKBIZ, ACE, CRP, ANKK1, CNTNAP2, NPSR1, DTNBP1, ADCYAP1R1, COMT, FMR1, CACNA1C, FKBP5, CFD, PARP14, TMEM132D, APBB3, AR, CRHBP, CCKBR, RBFOX1, GNB3, STMN1, RGS2, TOMM40, FAAH, SLC6A15
Column: v1.xml-Table_II-Gene_Symbol

Paper: PMC5349709
